Source: Rummagene, which extracts columns of genes from supplementary tables. Genes are given as human symbols even where the study used another organism, and not in the table's order.

Genes (20): ABCA13 EPHA3 G6PC2 GALNTL6 IL1RAPL2 LRP1B LRPAP1 PDE11A PIGG RAD18 RANBP3 RBMXL3 SLC9D1 ST8SIA1 STPG2 THSD7B TMPRSS11F VIT WDR64 ZNF609
Column: rna-10-1333.nxml--Gene_with_MV-associated_antisense_sRNA
Caption: sRNAs in the MV (Fig. 4C) were also downregulated in EC exposed to MV (**Table 3**)  Table 3. Response of EC genes to MV exposure where the gene has antisense intron-derived sRNAs in MVLRPAP1C4orf37TMCO3ST8SIA1THSD7BG6PC2VITIL1RAPL2ZNF609RANBP3LRP1BPDE11AWDR64ABCA13RAD18EPHA3GALNTL6PIGGRBMXL3TMPRSS11F

Paper: PMC3817155
